Paper: PMC8059241
Source: Rummagene, which extracts columns of genes from supplementary tables. Genes are given as human symbols even where the study used another organism, and not in the table's order.

Column: 12864_2021_7542_MOESM11_ESM.xlsx-C1_targets-ENSG00000005100
Caption: enriched in the functional term associated with vasculogenesis and muscle organ development (Additional file **11**)  Additional file 11: Table S7. Enriched functions tested on miRNA targets from Metascape
Genes (453): EIF5, LDAF1, GPR180, UBE2B, TGFBR2, DIPK2A, KIAA1191, GTF2H1, EHBP1, ATL3, TAF12, ORAI2, TEK, QKI, ZNF687, HEY2, MARCHF8, EPN2, ATP5MC2, PROSER2, FAM107B, ZSWIM5, TRIM23, TMEM33, DPYSL2, PPARG, DCTN6, PDCL, MBD2, COXFA4, FAT1, SEMA4B, MCM6, VCAM1, VPS54, SMS, TMEM123, PRDM8, FOSB, PLSCR4, GRB2, GJC1, MTMR6, LPP, CNN2, PAPSS2, MRPL35, CA10, LSM5, SFMBT1, PLPBP, TTPA, MRPL36, OCLN, ITPRIPL2, C2orf69, SMC1A, YTHDF3, SSNA1, SMOC2, ATF2, RNF114, ESRRA, JARID2, PNRC1, BAMBI, EIF4G3, LGR4, USP9X, CTSK, UBASH3B, SLC20A2, AEBP2, RNF145, ARL4A, ZNRF2, DHRS1, STARD3NL, ZBTB7A, USP24, SLC15A4, SLC49A4, GOPC, FBXO28, TMEM178A, CRTC2, ZNF423, ESF1, TBC1D15, IL2RA, ZNF543, JAZF1, EPHA2, TRIR, SNX5, PRLR, SNX7, SNX16, MIER1, TIPARP, USP5, PPAT, ZMYM3, TCF7L2, MEIS2, ACKR3, ODC1, POMP, MAF, MFN2, PKP4, PRDM4, PTGS1, NQO1, PAFAH1B1, MEOX2, ANP32E, SAR1B, PCYOX1, PCID2, MYL12B, ZBTB18, ARRDC3, HMGB3, H2BC5, CMPK1, DMAC2L, RAB2A, ZNF257, ARNT, DNAJA2, RAP1GAP2, TINF2, CYBRD1, RUSC1, TUSC2, FBXO32, LEF1, EGLN1, IKZF4, KRABD4, SACS, ZNF461, ZBTB5, TNFAIP3, UNK, CAV2, ATG2A, DCAF12, REEP3, UTP15, OSBPL8, ZNF704, RNF168, ZBTB33, ZNF281, VTA1, SAMTOR, DRAM2, PLS3, GRAMD1A, LSM14A, NAF1, LYRM7, BCL2L11, ITGB4, DAD1, TTLL12, SMAD5, BORA, DDX6, TWF1, PSMD9, TWIST1, MATN2, ELOVL7, UBE2D3, ENY2, HABP4, WBP4, MSI2, PIGX, INPP5A, EDEM1, MYL12A, SLC7A1, C5orf24, USP3, ZNF430, SDHD, ATXN1, PRKCB, GSR, TSNAX, ZSCAN29, RORA, MCL1, TMSB4X, LTAP1, MAP3K13, SYDE1, CARD8, KCNS3, NR2F2, MAP3K5, HSPA12A, RFX3, TLCD5, ADGRG2, EBF3, MYO10, PPFIBP1, NDUFA2, PDGFRA, KIAA1217, HAS3, PCSK7, FAS, LIPA, RMND5A, HMBOX1, B4GALT6, PSIP1, RBM7, SYS1, CNOT12, PRTG, VAMP2, PBX3, NIPA1, HSD17B11, PHKA1, SETBP1, MAP1B, GRSF1, CDC37L1, KIAA0513, MYCN, UBE4B, NEK2, ZFYVE9, CEP20, GFOD2, YOD1, RPS26, ZEB1, ASB8, PUF60, HNRNPK, WFDC1, KANSL1L, TEX10, SRI, IRF2BP2, DENND11, BBOX1, EDNRB, CTHRC1, LDHB, RBM20, UBN1, SEL1L, EBNA1BP2, ESRP1, NTN4, PCMT1, COL1A2, CCDC32, NACC2, PUS7L, ATP2C1, CDK2AP1, CYYR1, FMR1, WFS1, JMJD1C, RPL31, RHEB, GLS, ATRN, SSB, TMEM170B, AUH, DNAI4, CENPA, RAB32, SUDS3, NUS1, CSNK2A1, MZT1, ZNF460, ZNF792, MAP3K12, EPS8, SCARB2, NOM1, CHURC1, NARS1, NUFIP1, MAP4K4, CCK, BAG4, CNN3, MTF1, WWP1, EGFL6, FOCAD, RAP1A, TNFRSF10D, ERO1B, MICOS10, PCTP, ZBTB44, CDKN2AIP, TMEM87B, MSMO1, OSBPL9, HNRNPA2B1, MTUS1, USP10, BPNT1, TSTD2, CHST10, MOK, MEX3D, PCNP, SIPA1L2, FKBP14, NRGN, FBXL3, BCL6, FBXL4, UBE2A, BNIP3L, ALG13, CCDC47, GALNT7, VLDLR, LIN28B, BACE2, FGD5, C5orf15, ELL2, PTPRD, ZMYND11, SOCS4, IL32, KATNAL1, SALL1, UNC50, TOM1L2, DENND4A, DDHD1, FGD4, MSANTD4, LMO4, NMNAT2, PTP4A2, DNAJC27, HEG1, UNKL, KLHL8, TP53INP2, MDFIC, SDC2, CFL2, CLK1, STC1, TRIM14, DPYD, ABCE1, ITPR1, IFT57, ELK4, ZNF800, SIKE1, MEF2A, ZNF24, APAF1, TMEM50B, DYNLRB1, NR4A3, SIRT5, LPAR1, KDM7A, RSPO2, MAT2B, PABPC4L, RBM6, FAM53C, FBXL5, HMGXB4, MKRN1, SEC14L1, PRDX6, UBE2Q2, ZNF420, ANP32B, GMCL1, TTI2, SLC22A23, NPAS3, MGAT4A, TSFM, C3orf38, RAI14, TRIM33, ZNF711, TMPRSS13, IGIP, HOOK2, ZFPM2, SASH1, GJA1, STARD7, TARS1, CTDSPL, AMIGO2, B4GAT1, KMT2A, SLC46A3, CGN, PLIN2, ERBIN, ATXN3, PCGF6, TSPAN12, NPAS2, PDIK1L, NFASC, KCTD12, SLC25A4, SET, FAM120AOS, HAUS6, SPRED1, HES1, ELK3, SLC41A1, SBNO1, CHAMP1, ADK, GPR153, PTPN2, PFKP, BHLHE41, ZNF512, SHANK2, RBM27, PCMTD2, MED4, PCDH18, SPOCK1

Column: 12864_2021_7542_MOESM11_ESM.xlsx-F_M_targets-ENSG00000102081
Genes (45): ADGRL2, CFL2, H1-0, AQP3, TIAM1, PCDH12, CXCL1, CDK16, SCCPDH, LRCH2, YOD1, VDR, ACE, TUSC3, NADK2, ORMDL3, MFGE8, TSPAN5, PLSCR4, CHN1, WDCP, MSRB3, POT1, NID1, SESN3, FLNA, PRELP, MYCT1, NEK3, CRH, PLCB1, SLC20A2, APLN, TXK, MTSS1, POLR2M, TEX30, LYPD5, C18orf54, CRYZ, NOL8, THUMPD2, TWSG1, KDM7A, BAMBI

Column: 12864_2021_7542_MOESM11_ESM.xlsx-F_M_targets-ENSG00000023287
Genes (64): DYSF, NRIP1, SUSD2, ZMAT3, METTL21C, FNDC3B, SEMA7A, CXCR4, ERMP1, PDE4D, TMEM131, SEPTIN11, ZMYM2, VEGFA, SIAH2, GNPDA1, GDE1, BHLHE40, GEN1, FASN, FOS, LTB4R, HPGD, KCNK1, NR4A1, MEAK7, ARMCX3, KCNMA1, MIDEAS, AMOTL2, PEPD, MAPRE3, NCOR2, STK35, NLRP2, GABBR2, IL1RAP, CXCL12, GPAT3, WWTR1, TMEM170B, NRK, SLC1A3, TGFBR3, RORA, NOTCH2, INTS6L, TET3, TANC2, ID1, GOT1, PROSER3, CARMIL1, SLC2A1, SOWAHC, NAALAD2, STC1, PLEKHA8, DUSP1, DENND4A, CLIP3, GSAP, ANGPTL4, HBB

Column: 12864_2021_7542_MOESM10_ESM.xlsx-Sheet1-Unnamed_9
Caption: number of miRNA disease associations (Fig. 2f; Additional file 9: Fig. S4; Additional file **10**)  Additional file 10: Table S6. miRNA associated disease and functions from TAM2.0
Genes (5): C6, C5, C3, C4A, C2
